Paper: PMC11451310
Source: Rummagene, which extracts columns of genes from supplementary tables. Genes are given as human symbols even where the study used another organism, and not in the table's order.

Column: CN-22-2353.nxml-Table_1-Symbol; CN-22-2353.nxml-Table_4-Protein_Name
Genes (6): IGF1R PLK1 DAPK1 CDK1 EGFR DRD4

Column: CN-22-2353_SD1.pdf-0-Symbol
Genes (24): MPO ABCC1 CDK1 ALOX15 IGF1R EGFR CA2 GLO1 AKR1A1 CYP19A1 ABCG2 ADORA2A ABCB1 F2 MMP9 DAPK1 DRD4 BACE1 MMP2 PLA2G1B AKR1C4 MMP3 ALOX5 MAOA

Column: CN-22-2353_SD1.pdf-1-Symbol
Genes (12): CSNK2A1 ALOX12 NOX4 KDR CXCR1 MET ADORA1 PLK1 AVPR2 MMP13 PIK3R1 AKR1C2
